Paper: PMC9297751
Gene lists read by software from the paper's tables and supplementary files (Rummagene). Names were converted to human gene symbols, whatever the organism studied; row order is not kept.

Column: MOL2-16-2693-s001.xls-Sheet1-Unnamed_1
Caption: to obtain gene sets of the same size and facilitate comparability between CMSs (Table **S1**)  Table S1. Predicted miRNA targets overlapping downregulated genes in CMS  Click here for additional data file
Genes (51): A1CF, AMT, APOL6, AXIN2, CHST6, CLEC5A, CNTNAP1, COL1A1, COL1A2, CPSF7, CYP2B6, DCP1A, DLX3, EPB41L1, ETV1, EZH2, FAM169A, FAR2, FBN1, FREM2, GAS7, IGFBP5, KLK10, KRT23, MCCC2, MEX3A, NFASC, NHLRC2, NKD1, PCDH19, PEG10, PLAGL2, RABGGTB, RASL11B, RAVER2, REEP1, REG3A, SDK1, SERBP1, SLAMF8, SLC35H1, SOX2, SPARC, SPOCK1, SSX2IP, STMN3, TEC, TRNP1, TSC22D1, USP1, WNT7B

Column: MOL2-16-2693-s001.xls-Sheet1-Unnamed_2
Genes (14): ADAM12, ALPK1, APOL6, AXIN2, C2CD4A, CD109, COL5A1, COX15, EPHA4, GBP5, LRRFIP2, SPARC, TFAP2A, TSC22D1

Column: MOL2-16-2693-s001.xls-Sheet1-Unnamed_3
Genes (53): ABCB1, APOL6, ASCC3, BCAT1, BICD2, BRIP1, CCBE1, CHST6, CLDN18, COL1A2, CPSF6, CS, CYP1B1, DNA2, FAM20A, FAP, FAR2, FARP1, FOXRED2, FREM2, GAS2L3, HSPA9, ITGAX, KCNJ15, KCTD1, KHDRBS1, LMO4, MEIS2, MYH10, NANOS1, NPTXR, PDE10A, PKN2, PPP1R3D, PXMP4, RAB27B, RAB31, RAB32, RBM28, REG1B, RPS6KA6, SHISA9, SHROOM4, SLC4A5, SLC6A4, SOX2, SPATA2, ST6GALNAC5, TSC22D1, TTF2, WASF3, WIF1, ZCCHC14

Column: MOL2-16-2693-s001.xls-Sheet1-Unnamed_4
Genes (60): ACSL6, ADAM12, AFAP1L1, ANK3, ANXA10, APOL6, ARAP2, BCAT1, BICD2, CLCN3, CLEC5A, COL1A1, COL6A1, COX15, DAPK1, DCP1A, DGAT2, DHFR, EBF1, EEIG2, EFNA5, FAM111A, FAM81A, FAR2, FBN1, FHOD3, FREM2, FRZB, GSTO2, HNRNPA1, HS3ST2, KCNMA1, KCNT1, KLF9, LMNB1, LRRC8B, MEIS2, MOCS3, NCF2, NUP50, PALLD, PI15, PLAGL2, PLXDC2, PPARA, RAB31, RDX, RFC1, ROBO2, SEMA5A, SFRP2, SHISA9, SHROOM4, THBS4, TIMELESS, TNC, VCAN, WASF3, ZCCHC14, ZNF512B

Column: MOL2-16-2693-s001.xls-Sheet1-Unnamed_5
Genes (41): A1CF, APOL6, ARHGAP19, CACNG4, CD109, CHMP4B, COL1A1, CPSF7, CYP1B1, DAPK1, DLX3, E2F2, ETV1, FBXL7, FRZB, FXN, GLI3, GUF1, ICAM1, KHDRBS3, LRRC8B, MAGI3, MYO19, NFASC, PCP4, PEG10, PRSS23, PTGER2, RBM28, RDX, SHROOM4, SLC14A1, SPARC, SRPX2, SYT7, THBS2, TMOD2, TTF2, VAV2, VAV3, WASF3

Column: MOL2-16-2693-s001.xls-Sheet1-Unnamed_7
Genes (40): A1CF, APOL4, ATP10A, CLSPN, COL1A1, COL5A2, CPSF6, EPHA4, ERP27, FADS6, FAM111A, FAM81A, FBXL7, FITM2, FSCN1, GK5, GLI3, GLRA2, GNG4, IGFBP5, IYD, LMO4, LRRC2, MRAS, NFATC1, PDS5A, PLXDC2, POFUT1, PXMP4, QPRT, SEMA5A, SLC26A9, TGM2, TMOD2, TP53RK, TSPAN6, USP24, WASF3, WBP11, XPNPEP3

Column: MOL2-16-2693-s001.xls-Sheet1-Unnamed_8
Genes (23): APOL4, AQP3, ATP5F1E, BICD2, BRCA1, CAMK2N2, DLX3, HIF3A, IGF2, KPNB1, MAPRE3, MEIS2, NKD1, PALM, PIGU, QPRT, SHISA9, SIRPA, SLC1A3, SLC22A11, TGM2, TIMELESS, VSTM2L

Column: MOL2-16-2693-s001.xls-Sheet1-Unnamed_9
Genes (11): ATE1, C5AR1, EBF1, EPHA4, ETV1, NCKAP5, PLAGL2, PLEKHO1, VAV2, VCAN, ZNF532

Column: MOL2-16-2693-s001.xls-Sheet1-Unnamed_10
Genes (9): APOL6, E2F2, GK5, IGFBP5, IYD, NFASC, NXF3, PRRX1, ZNF512B

Column: MOL2-16-2693-s001.xls-Sheet1-Unnamed_13
Genes (36): AGPAT4, AQP9, ARHGAP19, BICD2, CDC25A, CHRFAM7A, CYP1B1, DAPK1, DEPP1, FXN, IARS1, KHDRBS1, KHDRBS3, LRRC8B, MAFB, MAGED4B, MYH10, NCKAP5, NFASC, NRP1, NUP50, PHYHIPL, PPARA, PRSS23, RAB32, RBM28, SELE, SIRPA, SLC14A1, SLC4A5, SLC6A4, SORCS2, TIMELESS, TM9SF4, TRIB2, WASF3

Column: MOL2-16-2693-s001.xls-Sheet1-Unnamed_14
Genes (35): ACSL6, ALG9, ANKRD28, BICD2, CCBE1, CHEK1, CTH, CXCL5, E2F2, EBF1, EXOC6, FBXO2, FCGR3B, FUT8, GAS1, GBP4, HNRNPA1, HNRNPA1L2, KLHL3, KNG1, LILRA2, LRRC2, MEX3A, NCKAP5, NFASC, NRP1, PHACTR3, PLCB4, POFUT1, RAB31, SLC6A19, SORD, TRIB2, WASF3, ZMYND8

Column: MOL2-16-2693-s001.xls-Sheet1-Unnamed_15
Genes (12): ARHGAP19, COL1A1, CPSF7, DLX3, ETV1, FRZB, PTGER2, RBM28, SHROOM4, SLC14A1, THBS2, VAV2

Column: MOL2-16-2693-s001.xls-Sheet1-Unnamed_16
Genes (73): A1CF, ALG9, ANKRD28, APOL3, APOL4, AQP9, ATP8B3, CD109, CDC7, CEP152, COL1A2, COLEC12, CRIPTO, CTNNA2, DDAH1, DHFR, DTL, EBF1, EPHA4, ERLIN1, FBN1, FOXD1, FRZB, FUT8, GAS2L3, GLDC, GLRA2, GOT1, GPNMB, ID1, IL1B, ITGA5, KLF9, LARP6, LRRC8B, MAP3K5, MCCC2, MLEC, MME, NALF1, NUP50, PA2G4, PAICS, PCDH19, PDS5A, PDZD8, PEG10, PI15, PLAGL2, PLEKHO2, PLXDC2, PNMA2, RAB27B, RAB31, RAB32, RDX, RRM2, SEMA5A, SERBP1, SHISA9, SHROOM4, SLC1A3, SNAI2, SPIRE2, TBC1D9, TMOD2, USP1, USP24, VAV3, VIM, XPNPEP3, XPOT, ZMYND8

Column: MOL2-16-2693-s001.xls-Sheet1-Unnamed_17
Genes (8): PDS5A, PEG10, RDX, SERBP1, SPATA2, TMOD2, TSPAN2, VENTX

Column: MOL2-16-2693-s001.xls-Sheet1-Unnamed_18
Genes (40): ACSL6, ADAM12, ARHGAP24, AXIN2, BRIP1, BTAF1, CLEC2B, COL3A1, COL5A1, COX15, CTH, DRAM1, EFNA5, EPB41L1, ERLIN1, ETV1, FAM81A, FBN1, GLI3, LRRK2, MAP3K5, MLEC, MOCS3, NCKAP5, NFASC, NHLRC2, NRP1, PKN2, RAB27B, RASL11B, RBM28, RDX, ROBO2, RRM2, RSPO3, SLC26A9, SLC4A5, TRIM7, VAV2, ZNF532

Column: MOL2-16-2693-s001.xls-Sheet1-Unnamed_19
Genes (32): APOL6, ARHGAP19, BCAT1, BRI3BP, CAB39L, CD109, COLEC12, CTTNBP2, CXCL10, CXCL5, DAPK1, E2F2, FOXD1, IDO1, KCTD1, LRRC8B, MAFB, NOLC1, PALLD, PCP4, PKN2, PRSS23, RAB27B, RDX, RRM2, S1PR1, SDK1, SEMA5A, SSX2IP, SYN3, TC2N, VAV3

Column: MOL2-16-2693-s001.xls-Sheet1-Unnamed_20
Genes (68): ANKRD28, BCAT1, BICD2, CDC25A, CELF3, CKB, COL1A1, CPSF7, CTXN1, DDAH1, EFNA5, EIF6, ERLIN1, FAM20C, FAM81A, FCGR3A, FCGR3B, FOXRED2, GBGT1, GBP4, GFPT2, GLIS2, GUF1, HECW1, HOXC4, HOXC6, ICAM1, ISM2, ITGA5, KHDRBS1, KLHL3, KLK10, KPNB1, LILRA2, MEIS2, MEX3A, MKI67, MMP2, NCKAP5, NFASC, NKD1, NPTXR, NXN, PA2G4, PALLD, PALM, PDZD8, PLA2G4F, PLAGL2, PPP1R3D, PTPRN, RBM28, ROBO2, SIRPA, SLAMF8, SLC22A11, SLC35H1, SLC6A4, STMN3, SYT7, TGM2, TIMP3, TNC, VANGL2, XDH, ZFP62, ZMYND8, ZWINT
